Paper: PMC8661541
Gene lists read by software from the paper's tables and supplementary files (Rummagene). Names were converted to human gene symbols, whatever the organism studied; row order is not kept.

Column: DataSheet1.docx-0-Gene_name
Caption: Click here for additional data file
Genes (9): ARHGAP25 CD274 EVI2B GAPDH IKZF1 IL16 IRAG2 KLHL6 SASH3

Column: DataSheet2.docx-0-LUAD_1
Caption: Click here for additional data file
Genes (18): CD19 CD2 CD3D CD3E CD79A CD8A CD8B GATA3 HLA-DPA1 HLA-DPB1 HLA-DQB1 HLA-DRA IL13 IRF5 STAT1 STAT4 STAT5A STAT6
